Paper: PMC8506148
Gene lists read by software from the paper's tables and supplementary files (Rummagene). Names were converted to human gene symbols, whatever the organism studied; row order is not kept.

Column: fgene-12-719671.nxml--CYP_enzyme; Data_Sheet_1.docx-0-CYP_Enzyme
Caption: phenotypes leading to potential altered metabolizer status are unique to each CYP enzyme sub-group (**Table 1**)  Genotype-predicted phenotypes for each CYP enzyme that cause alteration of medication therapy (altered metabolizing status) based on Clinical Pharmacogenomics Implementation Consortium (CPIC) guidelinesCYP2B6CYP2C19CYP2C9CYP2D6CYP3A5
Genes (5): CYP2C9 CYP2D6 CYP2B6 CYP3A5 CYP2C19
